Paper: PMC12459570
Gene lists read by software from the paper's tables and supplementary files (Rummagene). Names were converted to human gene symbols, whatever the organism studied; row order is not kept.

Column: medi-104-e44416-s001.xlsx-Sheet13-Unnamed_1
Genes (205): ABCA2, ABCB8, ACAP3, ACBD3, ACP2, ACTMAP, ADAM11, ADAMTS7, AGAP9, AGBL1, AHDC1, AMDHD2, ANAPC2, ANKRD13B, ANKRD9, AP2A1, AP3D1, ARHGAP33, ARHGEF10L, ARMC5, ARSK, ARVCF, ATF6B, ATG2A, AZIN2, CACNA1G, CAMSAP3, CARMIL3, CCDC92B, CCN5, CCPG1, CD200, CDH13, CENPT, CERS5, CFAP36, CFTR, CHTF18, CLK2, CLPX, COG1, COL6A1, CPO, CPSF4, CPT1C, CTSK, DCAF10, DCP1B, DNAJC14, DNAJC4, DNM1, DPH2, DRG2, EDC4, EFNA2, EHMT1, ENTREP2, EPS15, EVI5L, EXOSC10, FAM171A2, FAM181B, FBRSL1, FBXL16, FBXO46, FKBP11, FKRP, FLYWCH1, GAK, GAL3ST4, GALK2, GDPD5, GGA1, GPC1, GPR63, GRAMD1A, GRIK5, GYS1, HAUS5, HCN3, HDAC6, HEPHL1, HGFAC, IFFO1, INPP5E, INTS1, ISL2, KATNB1, KIF4B, KLHL17, LENG8, LGALS3BP, LGALS8, LPAR2, LRRC14, LRRC24, LRRC4B, LSS, LTB4R2, LZTS1, MAEA, MAGED4, MAN2B1, MAP1S, MAST1, MBD1, MCOLN1, MED25, METAP1, MEX3D, MICAL1, MIDN, MROH1, NAA80, NDUFAF7, NHLRC4, NKIRAS1, NOL9, NPAS4, NSMF, NUBPL, ODF2, OGFOD3, OSBPL7, OTUB1, PACS2, PAIP1, PAQR6, PCNX3, PFAS, PIK3R2, PLA2G6, PLPPR3, POMGNT1, PPOX, PPP1R3D, PPP6R2, PRELID3B, PRKCSH, PRR7, RBFA, REXO1, RFK, RNF122, RNPEPL1, RNPS1, RSL1D1, RUSF1, SBNO2, SCRT1, SEC16A, SELENOO, SEMA6C, SHC2, SLC27A1, SLC2A4RG, SLC3A1, SLC43A2, SLC44A2, SLC6A8, SNAPC4, SNRNP27, SPIRE2, SPTBN2, SPTSSA, STK25, STRADA, TAMALIN, TBKBP1, TCF25, TCHP, TEF, TMCO6, TMEM132A, TMEM145, TMEM161A, TMEM175, TMEM191B, TMEM259, TMEM44, TRAPPC12, TRAPPC6B, TRIM3, TSC2, TTC8, TUBG2, UBOX5, UCKL1, UCN, ULK3, USP19, VAC14, VPS16, VPS9D1, WASL, WDR97, YAF2, ZAP70, ZDHHC18, ZFYVE1, ZNF414, ZNF571, ZNF598, ZNF777, ZNF837
